Paper: PMC8104913
Gene lists read by software from the paper's tables and supplementary files (Rummagene). Names were converted to human gene symbols, whatever the organism studied; row order is not kept.

Column: mmc1.docx-0-Variable_1; mmc1.docx-1-Variable; mmc1.docx-4-Variable
Genes (24): MCAM ITGA5 CD24 CD2 CD63 CD14 GP9 CD8A PTPRC CD86 CD4 PECAM1 CD209 F3 CD81 CD40 NCAM1 ITGB1 SELP CD44 CD9 CD19 ROR1 CD69

Column: mmc1.docx-2-Comparator_COVID; mmc1.docx-3-Variable
Genes (5): CD86 CD69 ITGA5 CD209 F3
